Source: Rummagene, which extracts columns of genes from supplementary tables. Genes are given as human symbols even where the study used another organism, and not in the table's order.

Genes (28): SGK1, SLIT2, MACROD2, RGS9, ARHGAP32, NAP1L1, ARFGEF3, THRB, MEF2C, SHISA9, PPP1R17, RCAN2, RPL34, GNAS, BAALC, NMNAT2, OXR1, ARHGAP10, NIN, SLC38A1, SOX17, BRINP3, ZBTB16, GABRB1, MAP2, DKK3, DLG1, HHIPL1
Column: 41467_2020_17051_MOESM8_ESM.xlsx-Sheet1-Unnamed_175
Caption: of cell-type maps in the human cortex, we compiled cell-specific gene sets (N = **5**)  Supplementary Data 5

Genes (30): H2AC6, GABRB2, ST8SIA1, SLC22A17, GPHN, CANX, SP9, SATB2, NPTN, DSTN, BCL11A, HERC1, SPATS2L, ANKRD12, BLTP3A, ARNT2, WDR17, UNC80, EIF1, SV2B, KIF3A, CNTN3, NSF, RPS6, DKK3, CDCP1, COL9A3, LGI1, PXDC1, HHATL
Column: 41467_2020_17051_MOESM8_ESM.xlsx-Sheet1-Unnamed_176
Caption: of cell-type maps in the human cortex, we compiled cell-specific gene sets (N = **5**)  Supplementary Data 5

Genes (30): CYFIP2, ARPP19, FCGBP, PRNP, PRICKLE1, NPTN, GAS7, FOXP1, GRIN1, EMX2, CNKSR2, SERPINB6, DGKI, ATP6AP2, MED13L, SOX5, ACTN1, BEX1, DCC, ELOVL4, ZNF567, SERINC1, NSF, ZNF483, PTPRE, TMEM220, SUSD4, REEP5, FGF1, FRY
Column: 41467_2020_17051_MOESM8_ESM.xlsx-Sheet1-Unnamed_177
Caption: of cell-type maps in the human cortex, we compiled cell-specific gene sets (N = **5**)  Supplementary Data 5

Genes (29): NIN, HCN1, GUCY1B1, PAM, CDK14, MYRIP, APC, APLP2, ANKRD26, CAP2, ATP5F1B, CNKSR2, SNX30, RGS4, RCAN2, MED12L, TMSB10, EGFL6, SEMA6D, ACTN4, ZNF217, PAK3, SPECC1, ARHGAP44, CLSTN2, S100A11, SYP, MAP1A, GRIP1
Column: 41467_2020_17051_MOESM8_ESM.xlsx-Sheet1-Unnamed_178
Caption: of cell-type maps in the human cortex, we compiled cell-specific gene sets (N = **5**)  Supplementary Data 5

Genes (32): UQCRH, SCG5, SOS1, KCNT1, MAPK10, CPOX, PERP, TRPS1, DOK6, PRKCE, LMO3, NCALD, KCND3, ERC2, SSBP2, RPL35, FRRS1L, RPS6, MAGI3, SCN3A, MICAL2, IDS, OSBPL1A, BCAR3, SLC7A7, SETBP1, NPTXR, MLIP, GRHPR, CBLN4, RORB, THRB
Column: 41467_2020_17051_MOESM8_ESM.xlsx-Sheet1-Unnamed_179
Caption: of cell-type maps in the human cortex, we compiled cell-specific gene sets (N = **5**)  Supplementary Data 5

Genes (34): MAN1A1, RIPOR2, RASAL2, CLSTN2, GPR155, MOAP1, PDE7B, EPHA5, PAK3, WNK1, TUBB2A, GAS7, PLXDC2, EVL, EIF4A2, GTPBP4, SNCA, TSPYL1, SLC35A5, PTPRO, RNF144A, ANKRD26, COX7C, NHS, SDC2, ADGRL2, CAMK1D, CTNNB1, MSX1, SCAMP5, PGM2L1, GABBR2, DDX47, FNDC3A
Column: 41467_2020_17051_MOESM8_ESM.xlsx-Sheet1-Unnamed_180
Caption: of cell-type maps in the human cortex, we compiled cell-specific gene sets (N = **5**)  Supplementary Data 5

Genes (31): SORCS1, EIF3M, SV2A, NBEA, PCSK2, CAMKK2, BEND6, TFDP2, ARNT2, PRICKLE2, GABBR2, ATXN1, PGM2L1, SCN3A, SLC8A1, NIPAL4, SEZ6, DYNLL1, GABRB3, CANX, CHRM3, TANC2, SEZ6L, LNX2, GIT2, SEMA6D, CCDC136, LY6E, ANOS1, NPAS2, RND1
Column: 41467_2020_17051_MOESM8_ESM.xlsx-Sheet1-Unnamed_181
Caption: of cell-type maps in the human cortex, we compiled cell-specific gene sets (N = **5**)  Supplementary Data 5

Genes (33): LRRC75A, FOSL2, KCNB1, GGT1, CACNB4, OLFM3, SMIM18, RPH3A, SYT4, TUBB2A, RAP1GDS1, HLA-DQA1, USP11, NUP54, CACNA1B, ITM2B, IFITM2, NMNAT2, SEZ6L, DRP2, SPAG16, CAMKV, CANX, SCAMP5, TMEM178A, CUTC, TRIM37, PDE8B, PDS5B, BLTP1, DLGAP2, PLCG1, NPAS2
Column: 41467_2020_17051_MOESM8_ESM.xlsx-Sheet1-Unnamed_182
Caption: of cell-type maps in the human cortex, we compiled cell-specific gene sets (N = **5**)  Supplementary Data 5

Genes (32): ENTREP2, LPGAT1, RPL27, LAMC1, IDS, CACNA1E, TUBA1A, CDA, GNB1, NRXN3, PHYHD1, BNIP3, MAP1A, FXYD6, AKAP6, PPARGC1A, DLGAP2, ARID5A, RTN3, SV2A, SCN8A, PIK3R5, RGS6, ADIPOR2, KIFAP3, AMMECR1, AHI1, GLG1, DPYSL2, NOL4, SPATS2L, GALNT18
Column: 41467_2020_17051_MOESM8_ESM.xlsx-Sheet1-Unnamed_183
Caption: of cell-type maps in the human cortex, we compiled cell-specific gene sets (N = **5**)  Supplementary Data 5

Genes (30): SLC16A2, RAPGEF2, RASAL1, TMEM229A, MAPK1, EPHA6, ALPK3, CACNB2, NPTXR, ZNF180, NAP1L1, KIF21A, CACNB4, ABLIM2, IDS, PHYHIP, MLIP, PREPL, PPM1E, FRMPD4, TAGLN3, SLC39A10, PAPSS2, PCDH11X, PHTF1, CACNA1C, OSBPL3, MDH1, ACKR3, GPR158
Column: 41467_2020_17051_MOESM8_ESM.xlsx-Sheet1-Unnamed_184
Caption: of cell-type maps in the human cortex, we compiled cell-specific gene sets (N = **5**)  Supplementary Data 5

Genes (30): RGCC, ZHX3, PPP3CB, DNM1, EPHA5, LGR5, DOLK, CDH10, TRIM37, PTPRN2, CACNA1C, LARGE1, PLPPR4, PRKN, SLC6A17, SLC2A13, TMEM178B, COX4I1, OGN, KCNA2, ACVR1, GPR158, RPL32, FGF12, DNAJB2, SERINC1, AP3B2, MAST3, PRNP, SETBP1
Column: 41467_2020_17051_MOESM8_ESM.xlsx-Sheet1-Unnamed_185
Caption: of cell-type maps in the human cortex, we compiled cell-specific gene sets (N = **5**)  Supplementary Data 5

Genes (31): PCDHGA10, SLC25A12, ANKS1A, LRRTM3, SCAMP5, NELL2, RPS6KC1, SNRPN, KIF1A, SPAG16, CREG2, TMEM59L, PCSK2, PHYHIP, KIF21A, GDA, APBA2, CLTC, TSPYL2, BMPER, GRK3, SV2A, MAST4, RNF157, TTYH2, GRIP1, CACNB4, SLC35F3, TMEM130, RBMS2, FGD4
Column: 41467_2020_17051_MOESM8_ESM.xlsx-Sheet1-Unnamed_186
Caption: of cell-type maps in the human cortex, we compiled cell-specific gene sets (N = **5**)  Supplementary Data 5

Genes (30): VPS41, PI4KA, NALCN, RPS23, NAP1L3, LY6E, TMEM47, NAP1L2, RUNDC3A, SLC35F3, LRRTM3, DSCAML1, CDK14, NEDD4L, ZNF804B, CACNG8, TRIO, APLP2, DAG1, CA2, SLIT1, GNLY, LINGO1, HSPH1, CACNG3, MICAL2, ATP6V1A, GRID1, PTPRG, REV3L
Column: 41467_2020_17051_MOESM8_ESM.xlsx-Sheet1-Unnamed_187
Caption: of cell-type maps in the human cortex, we compiled cell-specific gene sets (N = **5**)  Supplementary Data 5

Genes (31): PTPRJ, ZCCHC24, SV2B, PRKCB, CDK14, PLCD1, CACNA1B, SNRPN, SCG2, EIF4G2, ANKRD12, EFNA5, ADGRG1, COXFA4, PTPRE, CAMK2N1, OTUD6B, PGK1, LHFPL6, LARGE1, ARHGAP26, AUTS2, GABRG3, KLHL5, ACSL5, HSP90B1, ABR, GAPDH, SYP, SLC35F1, NELL2
Column: 41467_2020_17051_MOESM8_ESM.xlsx-Sheet1-Unnamed_188
Caption: of cell-type maps in the human cortex, we compiled cell-specific gene sets (N = **5**)  Supplementary Data 5

Genes (29): MARK1, FCGR2A, CDH10, SCG5, HDAC9, EHHADH, YPEL3, ENPP6, NDRG4, EPHA5, TJP2, RBFOX2, BLCAP, PCDH11X, UCHL1, CAMK1D, CORO6, FBXW7, TMEM150C, PACRG, EGFLAM, LARGE1, CNOT6, DCAF6, CDH2, CHD5, BACH2, ADAMTS19, ABAT
Column: 41467_2020_17051_MOESM8_ESM.xlsx-Sheet1-Unnamed_189
Caption: of cell-type maps in the human cortex, we compiled cell-specific gene sets (N = **5**)  Supplementary Data 5

Genes (30): FREM1, ADAM23, SLC39A10, BMP4, TPI1, NEDD4L, LRRTM3, RTN3, ABR, AEBP2, EPHA5, HINT1, KCNH1, RAPGEF4, AFAP1L1, ATCAY, GRK3, MICU1, EPHA4, SV2A, NCALD, CHL1, CAMK2B, NF1, PRKAG2, MAP3K5, TYMS, GRB2, ADAM28, GLCCI1
Column: 41467_2020_17051_MOESM8_ESM.xlsx-Sheet1-Unnamed_190
Caption: of cell-type maps in the human cortex, we compiled cell-specific gene sets (N = **5**)  Supplementary Data 5

Genes (30): ATP1A3, RGS7BP, GNAS, RTF1, B3GNT2, FAIM2, SLIT3, ST8SIA5, VEZF1, DHTKD1, SCG5, BMERB1, ABAT, CSGALNACT1, KIF5C, CHPT1, CAP2, TMEM132B, SPTBN4, HS6ST1, PIK3R1, NMNAT2, RIMS2, CCDC91, HCN1, HTR2C, ZNF385B, ZBTB16, BMPER, C8orf34
Column: 41467_2020_17051_MOESM8_ESM.xlsx-Sheet1-Unnamed_191
Caption: of cell-type maps in the human cortex, we compiled cell-specific gene sets (N = **5**)  Supplementary Data 5

Genes (29): APH1A, CSMD3, ZMYND8, HSP90AA1, NDFIP1, SLC25A33, SSX2IP, MBOAT2, SLC4A10, PAM, USP22, KIF3C, TMEM178B, PCDH11X, GRIA1, NETO1, SLC3A2, GRIA3, NACAD, DAAM1, UPP1, NEGR1, HOMER1, MARK1, HIVEP3, NUCKS1, STRBP, RAB3C, PTPN4
Column: 41467_2020_17051_MOESM8_ESM.xlsx-Sheet1-Unnamed_192
Caption: of cell-type maps in the human cortex, we compiled cell-specific gene sets (N = **5**)  Supplementary Data 5

Genes (29): RUNDC3B, PRKAA2, MYH10, SLC39A10, CNTN3, NPY1R, SRRM4, PCDH11X, DDX24, LDB2, HECW1, SEMA4D, PARP14, DKK3, SORL1, ARID5B, CCDC191, SATB2, MXRA5, NPTX1, GRIA1, SLC6A7, CACNG2, BLCAP, RNF150, IDS, ALDOA, ATP1B3, CAP2
Column: 41467_2020_17051_MOESM8_ESM.xlsx-Sheet1-Unnamed_193
Caption: of cell-type maps in the human cortex, we compiled cell-specific gene sets (N = **5**)  Supplementary Data 5

Genes (29): DTX1, PRRG3, KCNB2, ACTB, TMEM59L, GDAP1, CEMIP2, MPDZ, CTDSPL, ANKIB1, PLEKHA5, EPHA5, MEF2C, KIF1A, BMERB1, RIMBP2, EVL, MAGI3, ITSN1, PRMT8, PHF20L1, RPS24, PAK3, IGSF3, ELL2, SCN1A, PHACTR3, SOBP, SLIT2
Column: 41467_2020_17051_MOESM8_ESM.xlsx-Sheet1-Unnamed_194
Caption: of cell-type maps in the human cortex, we compiled cell-specific gene sets (N = **5**)  Supplementary Data 5

Genes (33): ANKRD36B, HSP90AA1, COG5, SAMD12, TLR7, KIZ, ENO1, CHST12, FAM168A, CDH13, RALGAPA2, LRRK2, SYN2, GPCPD1, RNF41, VPS13A, PPFIBP1, PTPRN2, CERS6, ADCY1, PTPRE, PAK3, CAMK2A, SNCA, MRAS, ARHGAP28, ACSL3, BACH2, MFSD2A, RNF157, PGM2L1, GARNL3, MAST3
Column: 41467_2020_17051_MOESM8_ESM.xlsx-Sheet1-Unnamed_195
Caption: of cell-type maps in the human cortex, we compiled cell-specific gene sets (N = **5**)  Supplementary Data 5

Genes (31): EID1, ITFG1, GRIA1, PTK2, SYT14, MAP7D2, KIRREL3, MAGI3, PTTG1IP, BRINP2, EFR3A, RRAS, SCG2, ALDOA, HDAC9, SERPINI1, MYT1L, STMN4, SHISA9, GGTA1, ARK2C, HIVEP2, WASF1, GPC6, CCDC3, STXBP2, GSK3A, TMEM178A, DAAM1, DDX24, ZBTB18
Column: 41467_2020_17051_MOESM8_ESM.xlsx-Sheet1-Unnamed_196
Caption: of cell-type maps in the human cortex, we compiled cell-specific gene sets (N = **5**)  Supplementary Data 5

Genes (26): GALNTL6, CDH8, SETBP1, TENM3, SCN3A, CHL1, SLC15A4, PNMA2, PCLO, GAPDH, AAK1, MAST3, SNX1, EIF1, GRIN2B, GABRA1, WNT7B, PKNOX2, HSPA12B, SERINC1, TTC28, MYOT, NWD2, ATP2B2, GUCY1A2, NMNAT2
Column: 41467_2020_17051_MOESM8_ESM.xlsx-Sheet1-Unnamed_197
Caption: of cell-type maps in the human cortex, we compiled cell-specific gene sets (N = **5**)  Supplementary Data 5

Genes (30): BMERB1, GABBR2, EEA1, HS3ST1, ESM1, BCL11B, ANKRD26, WSB1, PLEKHA1, GPR155, NPTX1, PI4KA, LRRC17, SEMA3D, TPPP3, PAIP2, ATP6V0A1, LINGO1, GRIN1, PDE2A, ENTREP2, SLC35B4, PPP3CA, AZGP1, RAB6B, PJA2, LYVE1, EXT1, MAP7D2, STRBP
Column: 41467_2020_17051_MOESM8_ESM.xlsx-Sheet1-Unnamed_198
Caption: of cell-type maps in the human cortex, we compiled cell-specific gene sets (N = **5**)  Supplementary Data 5

Genes (28): TMEM59L, CORO6, KCNB1, BMERB1, ATP1A1, MOB3A, KIF5A, RPLP1, SH3RF3, PEPD, SNAI2, GPR137C, PRCD, FBXW7, MPDZ, SATB2, USP22, PCDH11X, OSBPL8, TMEM232, SLC7A14, IFI44L, PON2, GABARAPL1, OSBPL3, SORBS2, YWHAE, ARL15
Column: 41467_2020_17051_MOESM8_ESM.xlsx-Sheet1-Unnamed_199
Caption: of cell-type maps in the human cortex, we compiled cell-specific gene sets (N = **5**)  Supplementary Data 5

Genes (30): MAPK4, PKN2, AIF1L, CDC42SE1, SCN1A, REEP5, TNS2, WASF1, ARHGAP44, TNIK, PTPRO, GPR137C, CEBPD, ACSL3, BRINP2, POLR3A, CALM3, USP11, WDR91, BEX3, KLC1, CLEC16A, TP53INP2, SLC4A8, GPR4, NSG2, CTNNAL1, PCSK2, SV2A, MAP2
Column: 41467_2020_17051_MOESM8_ESM.xlsx-Sheet1-Unnamed_200
Caption: of cell-type maps in the human cortex, we compiled cell-specific gene sets (N = **5**)  Supplementary Data 5

Genes (30): CYP46A1, SLC8A1, MLLT3, EPHA4, CHD5, UBL3, CTSB, SPHK1, FGF12, RASGRF1, AIF1L, SGPP1, EVL, AIG1, SCG2, GABRA1, COXFA4, KLF4, NUDCD3, PPP2R2C, CSRNP3, NT5E, COBL, NUAK1, PSME3IP1, SPTAN1, PRKAR1B, SAMD12, SCAMP5, CAMK2B
Column: 41467_2020_17051_MOESM8_ESM.xlsx-Sheet1-Unnamed_201
Caption: of cell-type maps in the human cortex, we compiled cell-specific gene sets (N = **5**)  Supplementary Data 5

Genes (30): PLPPR4, HSP90AA1, ADCY5, ITPR1, SIRPA, SLC22A17, SV2B, SLCO3A1, TUBA1B, RTN4, FOXP1, PCDHGC3, SUSD2, NDFIP2, CTTNBP2, APLP2, RPS29, ANKRD36C, AEBP2, CEP126, EMP1, PAK3, SERPINI1, SLITRK4, CEND1, CSMD3, PAM, P2RY13, LSAMP, RAPGEF4
Column: 41467_2020_17051_MOESM8_ESM.xlsx-Sheet1-Unnamed_202
Caption: of cell-type maps in the human cortex, we compiled cell-specific gene sets (N = **5**)  Supplementary Data 5

Genes (30): UCHL1, BCL11A, FSTL4, ANKRD26, PCDH7, LMNA, XKR4, CNTN3, CEP97, LMO3, PI4KA, RAPGEF2, HLA-C, UNC13A, NPTXR, ATP6V1A, HIVEP3, KIF1A, INA, RPL21, PCDHGA5, TCEAL6, CELF5, LUZP1, EXT1, SYT7, ZNF559, NSF, MRO, TPST1
Column: 41467_2020_17051_MOESM8_ESM.xlsx-Sheet1-Unnamed_203
Caption: of cell-type maps in the human cortex, we compiled cell-specific gene sets (N = **5**)  Supplementary Data 5

Genes (24): PRKCB, RPLP1, GRAMD1B, YWHAH, ARHGAP44, NAP1L1, BEX3, SLC35F3, CACNG3, SRRM3, ETAA1, CTTNBP2NL, HPCAL4, GAPDH, TESPA1, NR3C2, NIN, UACA, ATP2A2, TLE5, KIF21A, TUBB2A, PDE8B, PRKAR2A
Column: 41467_2020_17051_MOESM8_ESM.xlsx-Sheet1-Unnamed_204
Caption: of cell-type maps in the human cortex, we compiled cell-specific gene sets (N = **5**)  Supplementary Data 5

Genes (30): PMEPA1, PNMA2, MED12L, SYT11, NCDN, CRACD, CSNK2A2, NEFM, B3GNT7, ELAVL4, SCN8A, RAB3A, PLAUR, GABRG2, HRH1, GLS, GRIN1, KCNQ5, CHCHD4, DYNLL2, TAGLN3, RNF24, TPST1, HSP90B1, ESYT2, ALDH2, MRTFB, CHD5, CACNA1B, PHF20L1
Column: 41467_2020_17051_MOESM8_ESM.xlsx-Sheet1-Unnamed_205
Caption: of cell-type maps in the human cortex, we compiled cell-specific gene sets (N = **5**)  Supplementary Data 5

Genes (28): SNCB, PTAR1, HSP90AB1, GABBR1, PRRC2B, PDE2A, FOXQ1, ATXN1, RAP1GAP2, RASAL2, ELF1, PPP2R2A, ANKRD46, BHLHE40, FOXP1, USP22, DNM1, KDM7A, NPTXR, RANBP17, FGF9, SEMA6D, ARHGAP32, SLC6A7, KIF21A, RASA2, GABRG2, PLPPR4
Column: 41467_2020_17051_MOESM8_ESM.xlsx-Sheet1-Unnamed_206
Caption: of cell-type maps in the human cortex, we compiled cell-specific gene sets (N = **5**)  Supplementary Data 5

Genes (27): TMOD2, B4GALNT1, GABRB3, HSPH1, ABR, NDRG1, RIMBP2, HCN1, RPL37A, MARK1, SLC22A10, TCEAL2, RASGRF2, SLC2A12, NSG2, SLC25A12, ITM2B, RAB3A, HCK, NOS3, TNRC6A, PPM1E, PYCARD, CAPN12, GFOD1, ELAVL2, PTPRO
Column: 41467_2020_17051_MOESM8_ESM.xlsx-Sheet1-Unnamed_207
Caption: of cell-type maps in the human cortex, we compiled cell-specific gene sets (N = **5**)  Supplementary Data 5

Genes (28): BRAF, GABRG3, ANKS1A, TENM4, MLIP, DKK3, HECW1, TAGLN3, MORF4L2, SSBP2, SCN3A, ZIC3, GPR12, SCN4A, CPLX2, NLGN4Y, GOLGA8A, GLCCI1, DPYSL3, APLP1, INA, XKR6, ADSS2, SLF1, KLHL2, WSB1, SWAP70, ITPR1
Column: 41467_2020_17051_MOESM8_ESM.xlsx-Sheet1-Unnamed_208
Caption: of cell-type maps in the human cortex, we compiled cell-specific gene sets (N = **5**)  Supplementary Data 5

Genes (31): CELF4, PDS5B, FOXP1, PHYHIP, TRMT9B, RPS15, AFF3, GOLGA8B, SYAP1, FUT9, P2RY14, CSRNP3, MYH9, PRKCE, NMNAT2, MICAL2, TPPP, TSPAN7, LYPLA1, WIPF1, EFR3B, PREPL, CACNB4, PDE8A, KIAA1671, FAT3, CACNG3, PLTP, SPIN1, FNDC5, KCNJ6
Column: 41467_2020_17051_MOESM8_ESM.xlsx-Sheet1-Unnamed_209
Caption: of cell-type maps in the human cortex, we compiled cell-specific gene sets (N = **5**)  Supplementary Data 5

Genes (28): OGA, SATB2, EDEM1, EPB41L3, BASP1, DAPK1, PAK3, RAP1GAP2, RPS3, ATG7, VWA8, BICD1, TSPAN7, ZBTB10, GNPTAB, KIAA1549L, GPR155, RNASE1, ADRB1, GABRB3, HOMER1, TRIM9, ELAPOR2, SYN2, CDON, ANKRD30BL, TUBA1A, DNAJA1
Column: 41467_2020_17051_MOESM8_ESM.xlsx-Sheet1-Unnamed_210
Caption: of cell-type maps in the human cortex, we compiled cell-specific gene sets (N = **5**)  Supplementary Data 5

Genes (27): ATP6V1A, FHL2, KDR, ZFYVE28, FMN2, KCNT1, CHSY3, DENND5B, SEZ6L2, CDH9, RHOA, GABBR2, SCAMP5, TMEM71, MYCBP2, RGN, KLC1, MCM9, NAV3, NGEF, LRRC39, NTRK3, DCLK1, ANKH, MED12L, PTK2B, NAPB
Column: 41467_2020_17051_MOESM8_ESM.xlsx-Sheet1-Unnamed_211
Caption: of cell-type maps in the human cortex, we compiled cell-specific gene sets (N = **5**)  Supplementary Data 5

Genes (28): CHL1, EXOC4, MMD2, ACTL6A, RPL37, BASP1, SLC67A2, FLI1, TSR1, ACTG1, RPL11, CAMK2G, TMEM232, SHANK2, RUNX2, NPTN, MACROD2, PIK3R1, USP11, CSRNP3, AHI1, TAFA5, NLGN4Y, FAM217B, APBA2, CCDC141, VPS13A, NEFL
Column: 41467_2020_17051_MOESM8_ESM.xlsx-Sheet1-Unnamed_212
Caption: of cell-type maps in the human cortex, we compiled cell-specific gene sets (N = **5**)  Supplementary Data 5

Genes (29): CBLN1, PAK1, ETF1, TENM3, CELF5, OSBPL8, GNAS, RPL34, TSC22D1, INHBB, GLS, SV2A, RASA2, SYT10, USP11, SNCA, SPAG16, RAB3C, MIF4GD, FSTL4, SCAI, UBE2S, STXBP1, KIFC2, HAS2, CADM3, NDFIP1, FKBP1A, NDUFA1
Column: 41467_2020_17051_MOESM8_ESM.xlsx-Sheet1-Unnamed_213
Caption: of cell-type maps in the human cortex, we compiled cell-specific gene sets (N = **5**)  Supplementary Data 5

Genes (27): KHDRBS3, AKAP12, SH2D3C, NDFIP1, RPL36, NYAP2, DCTD, SULT4A1, PNMA2, PPM1L, MAN1A2, SYT11, SELENOW, FAT3, CD2BP2, HCN1, GLS, TENM4, HMSD, RNF187, FOXP1, GNA13, FRAS1, EML6, CFL1, RNF11, FRY
Column: 41467_2020_17051_MOESM8_ESM.xlsx-Sheet1-Unnamed_214
Caption: of cell-type maps in the human cortex, we compiled cell-specific gene sets (N = **5**)  Supplementary Data 5

Genes (31): ABLIM2, CYP2J2, LIN7A, ATP5F1B, ASAP3, RGS4, MMACHC, COX4I1, CAMK1D, HBB, KIF1A, LMO4, PDGFRA, PRICKLE2, ITM2C, OPA3, FAM81A, AEBP2, PDE4D, RGS6, CYB5R3, TRMT9B, ZBTB16, DENND5B, PDS5B, SH3KBP1, APBA1, ACTG1, FGD2, TSPAN13, NWD2
Column: 41467_2020_17051_MOESM8_ESM.xlsx-Sheet1-Unnamed_215
Caption: of cell-type maps in the human cortex, we compiled cell-specific gene sets (N = **5**)  Supplementary Data 5

Genes (27): BICD1, ADAR, KCNB2, PLEKHH2, CELF5, UNC80, PTPN5, PPFIA4, SLC22A17, MAP2, PARN, BEST1, ARHGAP32, AKAP12, DGKZ, PAPSS2, CAMKK2, KCTD16, TRIM66, KIF5C, ELMOD1, SUSD4, BRINP2, KCNH7, GRIA3, RPLP1, SLC25A20
Column: 41467_2020_17051_MOESM8_ESM.xlsx-Sheet1-Unnamed_216
Caption: of cell-type maps in the human cortex, we compiled cell-specific gene sets (N = **5**)  Supplementary Data 5

Genes (26): EEF1A2, RFX3, ZNF483, LARP1B, EFNA1, SEMA5B, KCTD1, COXFA4, FRRS1L, HLA-F, NPTXR, CHST14, EYA2, CCDC68, DACH2, RAPGEF4, NPTN, TERF2IP, RPS27A, TUBA1B, MAP9, WNK2, ZNF516, PEDS1, KCNJ6, EIF1
Column: 41467_2020_17051_MOESM8_ESM.xlsx-Sheet1-Unnamed_217
Caption: of cell-type maps in the human cortex, we compiled cell-specific gene sets (N = **5**)  Supplementary Data 5

Genes (27): PLXNA4, RGS4, UCHL1, METTL15, NIPAL2, SLC44A5, GRIK1, ST8SIA6, PRDM2, RNF157, PNMA2, SCN8A, COL9A2, ATP2A2, RPS6KA3, NDRG2, PRICKLE2, ATP2B1, EZR, RPS27A, CREG2, USP11, PTPRT, ACTG1, ATP2C1, ADAM23, ZNF728
Column: 41467_2020_17051_MOESM8_ESM.xlsx-Sheet1-Unnamed_218
Caption: of cell-type maps in the human cortex, we compiled cell-specific gene sets (N = **5**)  Supplementary Data 5

Genes (28): PDP1, LRRC8B, DNAJC22, ATP2A2, ZNF404, CACNG2, NPTX1, CFLAR, ABI3BP, EIF3I, AUH, ARL15, GAP43, PODN, SYTL3, CYRIA, FARS2, ALDOA, KLC1, THY1, SCN3B, CABP1, DGKZ, TPPP, FAIM2, LRRTM3, UGGT2, OCIAD1
Column: 41467_2020_17051_MOESM8_ESM.xlsx-Sheet1-Unnamed_219
Caption: of cell-type maps in the human cortex, we compiled cell-specific gene sets (N = **5**)  Supplementary Data 5

Genes (26): TSC22D1, ARHGAP26, LARP1, LETM1, DOK2, CELF5, CDH9, KIAA1549L, PRNP, H2AC25, SLC25A39, DLGAP2, ATXN7L3B, MICU1, LMO3, CELF4, PLEKHA7, SORL1, TSPAN7, TRERF1, SHISA9, RPS28, ATP2B1, GNAS, ADCY2, MNDA
Column: 41467_2020_17051_MOESM8_ESM.xlsx-Sheet1-Unnamed_220
Caption: of cell-type maps in the human cortex, we compiled cell-specific gene sets (N = **5**)  Supplementary Data 5

Genes (27): LRFN2, MOSMO, NIN, PHYHIPL, PEX16, IQSEC1, PDK4, ATP1A1, SYTL2, PRR5L, SCN8A, CIT, COX4I1, CD4, ITM2B, GPR149, KIF5C, SLC4A10, ALDOA, SMIM10, E2F3, SUSD4, SLC7A2, USP11, BSN, AHI1, SNCA
Column: 41467_2020_17051_MOESM8_ESM.xlsx-Sheet1-Unnamed_221
Caption: of cell-type maps in the human cortex, we compiled cell-specific gene sets (N = **5**)  Supplementary Data 5

Genes (28): IFT43, ERMAP, ZNF483, ROCK2, CEP112, TUSC3, IFIH1, ALCAM, ARHGEF15, CHD5, RASA1, TSPAN7, CHD1L, RPL28, TBXAS1, SLC22A17, IDS, SERPINI1, WDR19, UCHL1, CHL1, PRKCE, SPTBN1, SYT7, NQO1, NDUFA10, PTPRR, CIT
Column: 41467_2020_17051_MOESM8_ESM.xlsx-Sheet1-Unnamed_222
Caption: of cell-type maps in the human cortex, we compiled cell-specific gene sets (N = **5**)  Supplementary Data 5

Genes (26): ANKRD35, GABRB2, MAP2, DNAH1, CIT, ATP6V1B2, DMTN, GLRB, APBB1, KLF9, GCC2, SULT4A1, ST3GAL5, PRICKLE2, NKAIN3, TRIM9, CDC7, INTS12, ADAM23, KCND3, OSBPL8, REV3L, AIG1, TBC1D4, TMEM258, PENK
Column: 41467_2020_17051_MOESM8_ESM.xlsx-Sheet1-Unnamed_223
Caption: of cell-type maps in the human cortex, we compiled cell-specific gene sets (N = **5**)  Supplementary Data 5

Genes (25): RPL34, KIAA1549L, RPS14, FGF14, GPR19, RPL13, FZD6, MAPK4, SSBP3, DPP10, SNTG1, SLC5A6, FAM13C, KIFAP3, SLC2A9, RHBDD2, NETO2, KIF1A, MGST3, DOCK3, AEBP2, EPB41L4A, DKK3, PNMA2, BBS2
Column: 41467_2020_17051_MOESM8_ESM.xlsx-Sheet1-Unnamed_224
Caption: of cell-type maps in the human cortex, we compiled cell-specific gene sets (N = **5**)  Supplementary Data 5

Genes (25): NFAT5, ST6GALNAC5, ISLR, FAIM2, MYO5A, KCNB2, CCM2L, FAT3, NCOA2, EEF2K, GNB1, RNF122, HNRNPDL, KIF21A, SAMD4B, BAALC, RELN, UNC13A, LYPD5, SNTA1, DCC, MEF2C, LRRFIP1, CYFIP2, MAP4K5
Column: 41467_2020_17051_MOESM8_ESM.xlsx-Sheet1-Unnamed_225
Caption: of cell-type maps in the human cortex, we compiled cell-specific gene sets (N = **5**)  Supplementary Data 5

Genes (26): HYAL1, MAGI1, NDFIP1, ITPR1, SIRPA, PTPRN2, SNRPN, NEFL, RPS11, KLC1, FADS2, SYT4, SUGCT, RAPGEF2, SKAP1, COXFA4, CSRNP3, FRAS1, NEFH, PLCL2, CTSB, RGS1, KCTD1, CALM3, EIF1, BBX
Column: 41467_2020_17051_MOESM8_ESM.xlsx-Sheet1-Unnamed_226
Caption: of cell-type maps in the human cortex, we compiled cell-specific gene sets (N = **5**)  Supplementary Data 5

Genes (22): LTN1, AKAP13, ODF2L, AASS, PIK3R1, SMO, SLC9A1, THY1, GABRA1, CRH, CLTC, PTEN, VPS41, NGEF, PPM1L, NIPAL2, TLK1, SRRM3, PRKCE, SPAG16, CYTH1, SCN8A
Column: 41467_2020_17051_MOESM8_ESM.xlsx-Sheet1-Unnamed_227
Caption: of cell-type maps in the human cortex, we compiled cell-specific gene sets (N = **5**)  Supplementary Data 5

Genes (23): GABRB2, TMEM178B, DLGAP2, HKDC1, LRRFIP2, CCDC88C, SLC4A10, STOX2, ADAM23, PJA2, ROCK2, PLXDC1, SLC35F4, TSC22D1, NRCAM, ZNHIT6, CXCL14, GRIN1, USP53, STMN4, EPB41L3, KCTD16, BMERB1
Column: 41467_2020_17051_MOESM8_ESM.xlsx-Sheet1-Unnamed_228
Caption: of cell-type maps in the human cortex, we compiled cell-specific gene sets (N = **5**)  Supplementary Data 5

Genes (24): COX7A1, SLC25A12, GABRB3, ZNF365, COLEC12, KLC1, PCDH10, NMNAT2, HDAC9, PDE1B, SHC3, ATP9A, CALM3, BEX5, SRRM4, SH3PXD2A, THY1, GABRA1, BUD23, PAK1, BTG2, WDFY3, CD38, PCBP4
Column: 41467_2020_17051_MOESM8_ESM.xlsx-Sheet1-Unnamed_229
Caption: of cell-type maps in the human cortex, we compiled cell-specific gene sets (N = **5**)  Supplementary Data 5

Genes (22): MEF2A, CHD5, GPR162, RAP1GAP, CORO6, HSP90AB1, ARHGAP44, FBXL2, NAP1L2, MARK1, MTHFD1L, SYN3, FMN2, NFKBIA, GPRASP2, OR2L13, NPTN, PDXK, CPE, MTSS2, NOTCH4, GRIA2
Column: 41467_2020_17051_MOESM8_ESM.xlsx-Sheet1-Unnamed_230
Caption: of cell-type maps in the human cortex, we compiled cell-specific gene sets (N = **5**)  Supplementary Data 5

Genes (24): ATP5F1B, PPP2R2C, INPP5F, SIPA1L1, USP11, BNIP3L, CAP2, YWHAB, MAGED1, CCNI, SERINC1, DGKZ, LYSMD2, KCTD1, RUNDC3B, TCEAL2, PON3, ASAP1, KCTD12, CD248, MKNK1, HTR2A, HCN1, RAB2A
Column: 41467_2020_17051_MOESM8_ESM.xlsx-Sheet1-Unnamed_231
Caption: of cell-type maps in the human cortex, we compiled cell-specific gene sets (N = **5**)  Supplementary Data 5

Genes (26): ACVR1C, KCNB2, CDK8, EPHB6, BLCAP, ARL15, ENTREP2, FAM89A, LYPD6B, GRM5, NCKAP1, ALDH4A1, GUK1, EPHA4, GALNT17, GABRG2, EHD1, CARS2, UBP1, MACROD2, ITGB8, MUTYH, GNAS, RPL27A, TOX, SLC2A13
Column: 41467_2020_17051_MOESM8_ESM.xlsx-Sheet1-Unnamed_232
Caption: of cell-type maps in the human cortex, we compiled cell-specific gene sets (N = **5**)  Supplementary Data 5

Genes (25): PACRG, SRGAP3, SEC14L1, WDR17, CLEC4A, NSF, DLGAP2, RTF1, PJA2, OS9, RBM5, PKNOX2, PSMC3, NUP210L, OSBPL6, PREPL, MLLT11, EML6, GREB1L, G3BP2, PLD3, IFT80, HPS4, NUDT3, AIG1
Column: 41467_2020_17051_MOESM8_ESM.xlsx-Sheet1-Unnamed_233
Caption: of cell-type maps in the human cortex, we compiled cell-specific gene sets (N = **5**)  Supplementary Data 5

Genes (23): TMEM130, ITPR1, POU2AF3, PREPL, MTURN, TSPYL2, RUFY3, USP22, OXR1, CRIM1, TSC22D1, KCNH5, RPL31, STMN4, ECM2, FOCAD, NMUR2, MAP7D2, KIDINS220, KHDRBS3, ZNF596, SCAMP2, ACER3
Column: 41467_2020_17051_MOESM8_ESM.xlsx-Sheet1-Unnamed_234
Caption: of cell-type maps in the human cortex, we compiled cell-specific gene sets (N = **5**)  Supplementary Data 5

Genes (25): VPS41, SCAMP5, GALNT8, TSC22D3, CACNG3, TLCD5, ABI2, PTPRS, RAB27B, RPS6KC1, TTLL1, RPL31, SERPINA1, KCNH3, FAM91A1, GPR137C, PTK2B, CAP2, GDI1, EXOC6B, CSE1L, FLT4, OSBPL6, HSP90AB1, PTPRR
Column: 41467_2020_17051_MOESM8_ESM.xlsx-Sheet1-Unnamed_235
Caption: of cell-type maps in the human cortex, we compiled cell-specific gene sets (N = **5**)  Supplementary Data 5

Genes (24): CCNI, SHISA9, RPL34, SEMA4B, ELAVL4, CYB561A3, NFIX, WASF1, GABARAPL1, CD63, MARK1, RGS6, DOK6, SNED1, GAS7, RAP1GDS1, KIF1A, NPAS2, CSRNP1, GABRB3, BTBD3, MALRD1, CKMT1A, HOMER2
Column: 41467_2020_17051_MOESM8_ESM.xlsx-Sheet1-Unnamed_236
Caption: of cell-type maps in the human cortex, we compiled cell-specific gene sets (N = **5**)  Supplementary Data 5

Genes (18): RASAL2, SORCS1, DAAM1, ITM2B, DNAJC6, KCNB1, PKNOX2, CAP2, LRP6, TOP6BL, SLIT2, GBA1, ST8SIA3, BEX2, ALDH7A1, SMARCA2, LRRC70, KCNA3
Column: 41467_2020_17051_MOESM8_ESM.xlsx-Sheet1-Unnamed_237
Caption: of cell-type maps in the human cortex, we compiled cell-specific gene sets (N = **5**)  Supplementary Data 5

Genes (20): TCEAL5, PRNP, CACNA2D3, ANKRD40, TSPAN13, NDUFV1, ARHGAP32, TRIM28, FPR3, PRR16, NDUFS1, CNTN3, SLC17A7, PAM, GABBR1, VHL, ST8SIA5, APLP2, NAV2, ECSCR
Column: 41467_2020_17051_MOESM8_ESM.xlsx-Sheet1-Unnamed_238
Caption: of cell-type maps in the human cortex, we compiled cell-specific gene sets (N = **5**)  Supplementary Data 5

Genes (20): LYPD6, UQCRB, LONRF2, SARAF, PRKAR2B, BSN, FAIM2, FMO2, CLPB, TSPAN14, LMO7, CXCL5, LACTB2, NUAK1, ADD2, CSRNP3, WBP2, PTPRO, SCAMP5, CD274
Column: 41467_2020_17051_MOESM8_ESM.xlsx-Sheet1-Unnamed_239
Caption: of cell-type maps in the human cortex, we compiled cell-specific gene sets (N = **5**)  Supplementary Data 5

Genes (23): SUV39H1, YWHAH, ERVMER34-1, SGCZ, FRRS1L, ZYG11B, NDRG4, ACTN4, PDE2A, CAMKV, ELAVL2, IRF5, SDK1, WSB1, CHD5, CLINT1, SLC44A5, POPDC1, SDC3, SEC62, OSBPL6, ZBTB16, KSR2
Column: 41467_2020_17051_MOESM8_ESM.xlsx-Sheet1-Unnamed_240
Caption: of cell-type maps in the human cortex, we compiled cell-specific gene sets (N = **5**)  Supplementary Data 5

Genes (21): SIK2, TM9SF4, MAGI1, TSPAN7, CDH12, FAM171A1, ACTG2, RPL41, CLTC, CYFIP2, HLF, RPS15, CACNG8, MBNL2, CYTH4, ARHGEF7, EIPR1, ACKR1, MIPOL1, GUCY1A2, CHSY3
Column: 41467_2020_17051_MOESM8_ESM.xlsx-Sheet1-Unnamed_241
Caption: of cell-type maps in the human cortex, we compiled cell-specific gene sets (N = **5**)  Supplementary Data 5

Genes (23): ANK1, TCEAL2, PRKAR2B, MARK1, ARMC3, ECHDC1, INPP5F, USP25, HIVEP2, UBAC1, ECE1, TESPA1, GAPDH, GRIN1, TAFA5, SELENOW, BCAS2, CPLX1, PTCH1, MCF2L2, PIK3R3, DAPP1, CEBPD
Column: 41467_2020_17051_MOESM8_ESM.xlsx-Sheet1-Unnamed_242
Caption: of cell-type maps in the human cortex, we compiled cell-specific gene sets (N = **5**)  Supplementary Data 5

Genes (23): SEZ6L2, CA11, RPL31, RIMS3, PHLDA3, MAP3K13, ATP2B2, ACTG1, ZNF805, ARHGAP21, RPL35, EID1, CACNA1B, WASF1, RPE65, SCAI, SLC22A17, CCNE2, ADCY1, PALM2AKAP2, HOOK3, CPAMD8, TMEM106A
Column: 41467_2020_17051_MOESM8_ESM.xlsx-Sheet1-Unnamed_243
Caption: of cell-type maps in the human cortex, we compiled cell-specific gene sets (N = **5**)  Supplementary Data 5

Genes (19): MNAT1, SPAG16, ZNF415, G3BP2, NUAK1, ZNF804B, SYP, P4HA1, KCNC1, GOT1, TTC39C, ST6GAL1, CAMK2B, IL15RA, ARFGEF2, MAN1A2, NAPB, IDS, VPS13A
Column: 41467_2020_17051_MOESM8_ESM.xlsx-Sheet1-Unnamed_244
Caption: of cell-type maps in the human cortex, we compiled cell-specific gene sets (N = **5**)  Supplementary Data 5

Genes (16): UCHL1, SLC2A13, ZZZ3, MDH1, SYN2, RCAN2, CLSTN1, MYO5A, GRIA2, NSDHL, RPS28, HCN1, ARRDC2, RASAL2, PLD3, SLC50A1
Column: 41467_2020_17051_MOESM8_ESM.xlsx-Sheet1-Unnamed_245
Caption: of cell-type maps in the human cortex, we compiled cell-specific gene sets (N = **5**)  Supplementary Data 5

Paper: PMC7335069 (part 4 of 6)
